Paper: PMC6421631
Source: Rummagene, which extracts columns of genes from supplementary tables. Genes are given as human symbols even where the study used another organism, and not in the table's order.

Column: LSA-2018-00207_TableS2.xlsx-LSC_down-CEP112
Genes (206): ACAA2, ADAP2, ADCK2, ADCY2, ALDH1L1, ALDH4A1, ALOX5, ALPG, AOAH, AP1S1, APOOL, ARHGEF15, ART1, ASF1B, BIRC5, BUB1, BUB1B, C1QA, C3AR1, CACNA1G, CADM3, CAPG, CARD9, CASP1, CCL4, CCL5, CCNA2, CCNB1, CCNB2, CCR1, CD14, CD163, CD226, CD38, CD68, CD86, CD93, CDC20, CDC25C, CDC42EP3, CDC45, CDC6, CDCA8, CDK1, CDKN3, CEBPD, CEBPE, CENPA, CENPM, CHST15, CLEC5A, COCH, COL18A1, COL6A2, CSF2, CTSG, CX3CR1, CXCL1, CXCR3, CYP1B1, DHFR, DLX4, DMXL2, DNAAF1, E2F1, E2F2, E2F8, EGR2, ELANE, ELL2, ENC1, ERMAP, ESPL1, FEN1, FGF21, FGGY, FGL2, FGR, FNTB, FPR1, G0S2, GALNT12, GDF3, GGT5, GIMAP5, GINS2, GM2A, GPC5, GPR18, GPR65, GTSE1, H3C2, HAL, HMMR, HNMT, HOMER3, HPSE, IFI30, IGFBP2, IGFBP7, IGLL1, IGSF6, IL1B, IL1RN, IL2RB, IST1, ITGA2B, ITGAM, KIF18B, KIF20A, KIFC1, KLK6, LAMA4, LARP7, LETM1, LGALS1, LGALS2, LGALS3, LIG1, LILRA6, LMNB1, LRP2, LRRC49, MAFB, MAGEF1, MAPK13, MEGF6, MELK, MINPP1, MMP9, MOGS, MOSPD3, MRC2, MS4A3, MS4A4A, NCAPG, NCF2, NDRG2, NIPAL3, NPAS3, NR4A1, NUSAP1, ONECUT2, ORC1, OSGIN2, P2RX5, PALB2, PASK, PHLDA1, PILRA, PLAA, PLK1, POLA2, POLM, PPP1R12B, PPP3CC, PRDM1, PRKG2, PRMT7, PRTN3, PRUNE1, PTGER3, RAD51, REST, RRAD, RRM2, S100A8, S100A9, SAC3D1, SAMHD1, SCNN1A, SCNN1G, SERGEF, SHCBP1, SIRPA, SLC11A1, SLC15A3, SLC16A6, SLC22A4, SLC6A6, SMC1A, SMC2, SPATA6, STX11, TEP1, TEX14, THOC5, TLR2, TMEM161A, TMEM53, TNFAIP6, TNS1, TOP2A, TPI1, TUBB2B, TYMP, TYMS, UBE3B, USP46, UTP25, VAMP1, VCAN, VDR, VSIG4, YES1, ZWINT

Column: LSA-2018-00207_TableS2.xlsx-AML_treat_up-EFEMP1
Genes (27): ATF6B, CFP, CLPP, CXCR1, DNAJA2, EFNA2, EPB41, FLNA, GABRB1, H4C3, HP, IZUMO4, MAP2K1, MPST, NPR2, PAX5, PGK1, POLR2A, RFNG, RPL11, RPL17, RPS27A, S100A2, SEMA6C, SGPL1, SLC10A1, ZKSCAN5

Column: LSA-2018-00207_TableS2.xlsx-GMP_vs_CLP_up-CXCL13
Genes (173): ABHD4, ACP2, ACSF3, ACYP1, AGL, ANAPC1, ANAPC13, ANGPTL4, AP3S1, APOBEC1, APOOL, ASRGL1, ATCAY, ATE1, ATP5F1A, ATP5PB, BIRC2, BSCL2, BSG, CALHM2, CAMK4, CAPG, CAPN10, CAPZA1, CD109, CD38, CD48, CDKN1B, CHFR, CLDND1, CLPB, CLPP, COX5A, CPT1A, CTNNA1, CUTA, CYB5A, DCAF15, DCTN2, DEK, DHX57, DNAJC15, DOCK8, DUSP10, DYNLRB1, EBPL, EGLN3, EHD4, EIF4E3, FAH, FANCG, FERMT3, FMNL1, FNTA, G3BP2, GALE, GEMIN2, GJA1, GLOD4, GLRX, GLTP, GMPR, GPSM3, GRHPR, GRN, GTPBP2, HAUS1, HDLBP, HERPUD1, HNRNPUL1, HRAS, IDH2, IFT27, IGSF9, IL15, IL2RB, ILK, IMPA1, INSL6, IPO9, IQGAP3, ITGB1BP1, KCTD1, KLHL27, KLHL7, LAMTOR3, LCLAT1, LMNB1, MAD1L1, MBNL3, MFSD6, MPDU1, MRPL10, MRPL14, MRPL46, MRPL50, MTMR14, MTMR4, MXI1, MYL10, NDUFA8, NDUFS2, NEK7, NFIA, NIBAN2, NT5C, NUP88, OSGIN2, OSTF1, PANX1, PARP9, PFKL, PHGDH, PHKB, PIGR, PLEC, PLEKHA2, PPIB, PPP1R3C, PRDM5, PRPS1, PTPN1, RAB22A, RABGAP1L, RAD21, RBM10, RBM7, RCSD1, RECQL, RMND1, RNASEL, RNF14, RNF5, RNGTT, RYK, SAAL1, SAT1, SCAF11, SERPINB9, SERPINE2, SERPINI1, SLAIN1, SLC4A8, SMARCAL1, SPAG5, SSBP4, STARD3NL, STAT4, TANC1, TDP2, TLCD2, TMCC2, TMCO6, TMEM129, TMEM134, TMEM216, TMEM9B, TNFSF11, TOR3A, TRPV2, TSPAN13, TTC7B, TUBB4B, TXNRD2, UBAC1, USF1, USP39, VRK2, WIPF1, XTBD1, YIPF3, YIPF4, ZDHHC12

Column: LSA-2018-00207_TableS2.xlsx-Pos_regulation_apoptosis-BAX
Genes (9): BOK, CXCR3, DLC1, ENDOG, FAP, PTGIS, RPS3, SIRT2, ZC3H12A

Column: LSA-2018-00207_TableS2.xlsx-LSC_up-GP6
Genes (118): ABLIM1, AGFG2, AGT, ALS2CL, AMELX, ANXA9, ARIH2, B4GALT4, BCL11A, BIN1, BPHL, CACYBP, CCND1, CDC37L1, CDK14, CEP76, CFHR2, CLDN18, CMKLR2, COL6A1, COL7A1, CPT2, CTSZ, CYP2R1, DBT, DCAF4, DCAKD, DLG3, DST, ETS1, EVPL, FBXO9, GAN, GATA1, GEMIN6, GLRA2, GPATCH1, GPR4, GRIK5, HCFC1, HDAC6, HJURP, IGF1R, INO80B, IRF6, ISG20, ITFG2, ITGA10, ITGB3, ITGB4, JAG2, JRKL, KANK1, KAZN, KEL, LAMB2, LGALSL, LLPH, LPP, MAB21L2, MAF, MAPK7, MED20, MFSD6, MID2, MMP11, MPHOSPH9, MSR1, MTUS1, MYO10, N4BP1, NCLN, NF1, NF2, NTRK3, OTUD4, PDLIM5, PEX1, PEX5, PIK3C3, PIK3IP1, PPP1R3D, PPP1R9A, PRKDC, PRLH, PTMS, RBPMS, RCAN1, RNASEH2B, RSU1, SALL2, SENP6, SLC1A2, SLC25A42, SLC9A5, SLIT2, SMAD6, SRPK3, STAM2, TMEM140, TMPRSS11D, TNIK, TOP3B, TRIM23, TRIM33, TSPAN5, TSPAN9, UBR2, UBR4, UNC5B, VEGFB, WDFY3, YBX1, ZBED4, ZC3H7B, ZCCHC4, ZFP36L1, ZMYM5

Column: LSA-2018-00207_TableS2.xlsx-AML_treat_down-CCNG1
Genes (27): ACOX1, CCND1, CCNG2, CD2AP, CDH2, CDK8, DDR1, DDX17, FBXO21, FSCN2, MRPL28, MYB, NKTR, NR2C1, PIM2, PPT2, PREP, RGL2, RXRB, SEC24A, SEC62, SRSF6, TBC1D5, TNFRSF10B, VPS52, VTI1B, ZFYVE26

Column: LSA-2018-00207_TableS2.xlsx-Neg_regulation_G1-S_transition-CNOT6
Genes (85): ARID3A, ATM, AURKA, BAX, BCL2, BRD7, BTG2, CARM1, CASP2, CCNB1, CCND1, CDC25C, CDC73, CDK1, CDK2, CDKN1A, CDKN1B, CDKN2B, CHEK2, CNOT1, CNOT10, CNOT12, CNOT2, CNOT3, CNOT4, CNOT6L, CNOT7, CNOT8, CPAP, CRADD, CTDSP1, CTDSP2, CTDSPL, DACT1, DGKZ, E2F1, E2F4, E2F7, EP300, EZH2, FBXO31, FBXO7, FHL1, GADD45A, GIGYF2, GML, GTSE1, KANK2, MDM2, MDM4, MEN1, MUC1, MYO16, NACC2, NPM1, PCBP4, PCNA, PKD2, PLAGL1, PLK2, PLK3, PML, PPP2R5C, PRKDC, PRMT1, PRMT2, PTEN, RB1, RBL2, RBM38, RFWD3, RPA2, RPS27A, RPS27L, SFN, SMARCA4, SOX4, SUSD2, TFDP1, TFDP2, TRIAP1, UBA52, UBB, UBC, ZC3H12D
